Paper: PMC11793774 (part 8 of 25)
Gene lists read by software from the paper's tables and supplementary files (Rummagene). Names were converted to human gene symbols, whatever the organism studied; row order is not kept.

Column: ppat.1012456.s006.xlsx-Basal_cells-Unnamed_0
Genes (1691): BICDL2, SDR16C5, CHKA, FLAD1, NPM1, SHARPIN, VTI1B, PARP2, MPPE1, PRXL2C, TAF3, NDC1, ISG20, ISCU, ZNF805, MPZL2, DHRS11, SLC25A3, PNISR, ACTN4, TXNDC15, IREB2, ANKRD46, HINT2, SYF2, TBCC, CHMP4C, KLHL23, ERGIC2, NFKB1, ISG15, SDHD, CACUL1, IGFBP2, PDCD4, ATXN10, MPST, FADS1, PEX26, ETV3, PRRC2A, VMP1, ADD3, LONRF3, PET100, CAB39L, PTPN9, TUBB2B, LRBA, MYADM, NOP58, IVNS1ABP, MT-ND4, TMEM167B, KRT16, ANTKMT, TMEM11, KLF13, MYPOP, SHISA4, CZIB, TRIM28, SLC43A1, ANKRD9, BTN2A2, PLCD1, LDHA, OTULIN, FUCA1, IL6ST, RPL9, POLR1B, BRAP, SAFB, HERPUD2, PSME1, RASSF9, GATAD2A, STAR, TM7SF3, GTF2F2, XPO1, GPATCH4, SLC1A6, TTLL5, FBN1, TGIF1, MCCC1, STAT1, SEC11A, RARS1, OGA, PJA2, USP20, ZNF428, ZNF37A, HGS, KCTD13, PIP, PRSS22, ARHGAP21, GJB3, GDE1, PLPP5, LRP1, PNPLA2, DENR, OAT, HSPH1, RABGEF1, IER3, POP5, DUSP23, EFNA5, ACTG1, CCDC102A, ROBO1, EMC6, DYNLL2, SLC25A43, GOLGA7, TAF4B, CRYAB, USP15, PTPN13, EED, FBXO3, CRYL1, TSPAN15, VEZF1, KLK8, COXFA4, COQ2, DENND2C, RAB28, LRRK1, CD40, LARS1, S100A2, TPM4, HIPK3, AEBP2, MED27, MRPL34, INIP, PSMD9, SLC25A4, CLU, PHPT1, S100A9, TNKS2, MMS19, ERICH1, ARSJ, SERPINF1, RAD23A, PROCR, TADA1, CSRP1, DDX39A, KRT19, RPA2, ALYREF, TMEM209, MAU2, PSMD8, HLTF, GNPDA2, FOXA2, ADCK5, PPP2R5A, PARK7, LPCAT3, FHL2, WASHC3, CES1, TNFSF10, ADM, RAB27B, TRMT6, FRY, NEDD4, NSD2, MISP, FOSB, MICAL2, ADPRS, PI4KB, LMO3, PPIC, SNRNP27, RAB31, ITGB6, HMG20B, LAP3, EPAS1, ZSWIM6, TMOD1, DDA1, SLC44A2, BCAT1, RPSA, SERPINB9, FDFT1, CCDC61, NUDT16, PELI2, SFPQ, MYL9, FRG1, GLRX2, ASXL2, CHD8, PPP1R10, GDI1, IPO5, PENK, EMID1, BTF3L4, ACADS, KPNA1, ZFP36, LYN, TRAPPC5, G3BP2, IDH1, YJEFN3, YBX3, PFKL, IGFL3, FIS1, ARL6IP5, ABHD11, ITGB4, RCL1, CCND3, MSANTD3-TMEFF1, JDP2, FASTKD1, RSU1, AKT3, DENND2B, SLC25A23, MT-ND4L, ZXDC, RXRA, MESD, UNC13D, BOK, ZNF677, PLXDC2, ZNF326, PDZD2, ATP1B1, CTBP2, KCNQ5, VEPH1, MVD, BCL2L14, DPCD, MYCBP2, ANKRD17, PSMB9, DSP, AGPAT4, TPD52L2, SMARCA2, GPX4, TPI1, FTL, CCNG1, VAV3, SERP1, ECEL1, RAMP1, MMP7, SEC24B, OMA1, SDC4, ITCH, ZNF579, POMP, GALNS, VPS35, B3GAT3, MTO1, COG5, SYBU, DEFB1, TFRC, EFTUD2, PACS1, SCNN1G, AAMDC, DDIT4, RAB11FIP2, TM4SF5, PRRC2B, GMEB1, PTCH1, FAM13A, MED30, SRP9, CLNS1A, JAM3, MGST1, PLRG1, GABARAPL2, TP53INP2, PEBP4, CP, SNX17, PCMT1, MAPRE2, TCF4, ID2, GNAI1, TXN2, BCAM, CRIP2, THAP7, AQP3, PCMTD1, ELK4, PLB1, BRD4, IRS2, RBM33, SLC1A1, PFN1, VRK2, EIF2AK4, ELL, UNC45A, DUSP2, IDH2, SPINT1, NR3C1, NUDT5, ALDH3B1, ATP5F1A, KLHDC2, EPN3, UCK1, KRT7, ACTR3, TUBA1C, PPM1K, ANAPC11, SMAD3, NMRK1, RAB5B, ATF3, MICB, SIRT2, SCPEP1, CDC42BPA, MOB2, CRB3, PHTF1, TMEM80, TASOR2, MESP2, ITGA2, OVOL2, RBM8A, TSEN15, COL4A2, VSNL1, HSD11B2, TAPBP, ERRFI1, ICAM4, DEXI, NDFIP2, GLMP, COX5A, PALLD, KIF5B, MPDZ, C3, TNFRSF12A, R3HCC1L, TTC19, POMGNT1, PRKCZ, SPACA6, MSLN, SERPINA3, GTF2H2, RASD1, SNRPD2, NSMCE1, PIP4P1, GLUL, DNAJC30, JUN, RERE, TPT1, ARFGEF1, SLC16A11, RBBP6, KHSRP, NADK, CRLF1, ROCK2, CCN1, MIER1, LRIG3, SGSH, NF2, PRDM5, TDRP, EXOSC8, TSPO, PDE4D, SCLT1, DDX17, KPNA2, THOC6, POLR1F, SLC30A5, CNST, TPBG, SPSB2, GET1, PLA2G6, RNF38, RPL4, ZBTB16, PHF5A, EHMT1, COL16A1, TENT5B, PSMB1, ABHD5, HMOX1, GJA1, VARS2, TMEM18, RBPJ, HOPX, LRCH3, RBBP7, DNAJA1, PMAIP1, LIMK2, ARID5B, TPM1, ABHD12, NCALD, CYB5R4, CTSS, GSTA1, UQCC1, EIF4A3, CXCL16, PRDX3, HELLS, HSD17B7, AKTIP, ATP5PO, DHX30, ELAPOR2, MCM3AP, BHLHE40, SH3RF2, SRGN, SMC1A, ZNF559, INO80D, PKHD1, LTA4H, AGTRAP, KARS1, ARC, EPS8, BBLN, PANK2, AREG, TM9SF3, RABL6, HPGD, MUS81, TCOF1, ARHGEF26, PIAS1, FBXL4, TANC1, TFE3, CPM, AADAC, DECR1, ICAM3, DNAJC1, HDLBP, DNAJC8, SREBF2, MAP3K14, TRAPPC10, MFF, GTF3C1, SBF2, AASDHPPT, SLC66A2, TRIB1, ENDOD1, TAX1BP1, TWF2, NSRP1, ABCE1, PTGES2, ERO1B, CSNK1D, MCL1, RASL11A, RNF13, GALK1, IPO4, MXRA8, SOX4, HTRA2, TEF, DIP2B, PDIA5, KRT5, IPO8, NKIRAS2, NRP1, HDAC10, CPNE1, POLR2G, KLHL7, ZFP62, PEX3, CLIP1, METTL15, XRCC6, SNX2, COBL, ARIH1, ZFP36L2, DCAF16, EFHD2, MPV17, PSMB6, CHID1, MYO9A, LAMP3, ADH1B, PTPRU, TMEM268, GADD45B, MARCKS, AFG3L2, GPS1, FOXA1, EXOC4, ANOS1, PSEN1, GALK2, SESTD1, AKT2, ELF3, FHL1, B4GALT1, THUMPD1, NUMB, QARS1, RPS6KA5, FNDC3A, KMT2E, GAPDH, DCTPP1, LRRN1, SDC1, GPX2, MT2A, DCK, TWSG1, UBL4A, APP, CNIH1, PTRHD1, DARS2, SCAF1, MBTPS1, MAEA, MARK2, LRP10, LARP1, PVR, ITGAV, TCF20, JAK2, GLYCTK, PRKDC, EYA4, PAN3, GPBP1, DNAJB12, ADIRF, CCT5, FBXO38, YTHDC1, ABHD17A, VDAC3, SHTN1, CDK4, CD58, SNRPB2, TST, EWSR1, IRF7, SMARCD3, EIF2A, GALNT7, LSM14B, PRR5L, NDUFA9, ERCC3, PLK2, RRAS2, ZNF335, PIK3CA, ZNF267, VPS4B, SNX1, PRDX2, MOCS2, MINK1, IGHMBP2, NANP, TJAP1, HSCB, TOR2A, DDHD1, HMGCS1, TCF7L2, PPFIBP2, NDEL1, SMARCA5, PLA1A, IRAK4, UNC50, NET1, VPS26C, ACTL6A, CDK5RAP2, CDC37L1, CD47, CCDC12, COMMD8, ANKRD39, IMPDH2, MAST4, AP2S1, UBAP2L, VEGFA, ST6GALNAC2, FMR1, PDE5A, TSPAN3, SAMM50, UBL3, APOOL, ABCD4, SPG7, SELENOI, PFKFB3, ZGPAT, ELOC, LSM12, CD2BP2, RMND5B, GPRC5A, ISCA2, UGT1A1, ACSS3, COPB1, PLIN2, CCDC85B, NDUFB4, EGLN2, ZNF121, METAP1, DHRS3, SREBF1, SEC13, OSBPL9, SPG21, KIZ, ARNT, ABHD8, B2M, MTDH, CNKSR1, MX1, BLVRA, CIB2, HMGB2, HADHA, ACADVL, CST3, LEMD3, CWC15, FUT8, PTOV1, PDGFA, RAB5A, CAVIN2, KLF4, GOLGA5, SRP14, NCKAP1, CSNK2A1, SORBS2, SUB1, POLR2C, ZSCAN18, ECHDC1, SH2D3A, BRIX1, EIF4E2, SIL1, MBD2, DHX9, PPP1R37, KCNH7, RUFY1, AP5Z1, NSMCE4A, MRFAP1L1, RTKN2, RBBP8, AHI1, MED12, RRM1, TMEM50B, ECI1, KDM4C, MYO6, NUP58, HCFC1R1, PHF21A, EMP2, BRD9, TSC22D4, SSBP2, MAD1L1, CTNS, LDLRAD4, TM9SF1, PHACTR4, NSG1, TSPAN6, PPP1CB, PIGG, FMN1, SLC39A8, LSM14A, HYI, UBE2V1, PTBP3, PCIF1, ALPL, KDM5B, CLCC1, TCIM, MYD88, EEF1AKMT1, HMGXB4, ZNF3, SIK3, RSRC2, MICU2, CRLF3, NPC2, RC3H2, FXYD5, RAMAC, CCNT1, UBE2N, ERBB2, MAPRE1, CHST9, SVIP, MED8, TMEM265, ASAH1, PPP2R1A, ZSCAN31, NFYB, NOP56, PGM1, SERPINE2, SPTSSA, APOL2, ZNF493, CSDE1, CHD3, COA1, CREB1, TEFM, CD14, CCDC6, CNPPD1, WFDC2, ZYX, MAN1A1, ADSS2, ACOT9, MED19, IFIT1, PRPSAP1, PBX1, IFT81, CAV1, DDR1, KAT6B, PURA, MGAT2, SNAPC2, GTPBP10, G0S2, BRK1, AKR1A1, NDUFS2, RAB25, CMTR1, SQSTM1, N4BP2L2, TOR1AIP1, STK25, BNIP3, DNMT1, TASP1, TIPARP, ZNF652, MRFAP1, TUBA1A, NUP54, EXOG, ATP1A1, CTTNBP2NL, ZBED5, S1PR5, TMED9, SPCS1, TMEM245, CTSB, PRKG1, STT3A, NT5C, MT-ND5, EPHA7, SLC25A40, HELB, TOMM7, HPRT1, NGRN, ABO, MAPK9, GPC5, TENT5A, BCL10, RGS16, PTGES, CXCL8, MKLN1, COP1, DPYSL2, THOC5, INPPL1, EPB41L4A, IFI27L2, ALKBH2, TRIOBP, RCC1, PDHA1, NUP98, RPS6KB2, XPR1, SCGB1A1, PLXNB2, GNB1, VPS53, LPIN2, MTG2, PARD6B, ALKBH7, IGFBP3, TSEN34, SLC39A4, SCGB3A2, FASTK, CBFB, UPK3B, NGFR, ADAMTS1, RAP1B, GREB1L, DDX24, ATXN2, KIF13A, MPC2, IFI6, PTPN2, YIPF3, PHF23, PWWP2A, RFNG, ASAP2, TMCO6, KRIT1, LSR, PSMD4, MTMR3, PGC, OSGIN1, HP, RP9, SRPRB, CD74, YWHAE, BCL6, NFYC, GPAM, RNF214, SLC25A30, AMY2B, CCDC51, DCTN3, SDHB, RNASET2, PELI1, AMZ2, VSIR, YDJC, PPWD1, SEC62, SUPT6H, CCN2, EIF4G2, FDX1, MT-ND6, DCAF8, FAIM, PSMB8, HDAC7, ACTB, RSBN1, MANBAL, BCKDK, PPM1J, PTPA, LAMP2, WNT11, IFI30, CYCS, OLA1, RANBP1, TSPAN4, MCM9, THTPA, LYSET, HBS1L, SELENOM, EMC3, MECP2, CBR1, TSSC4, AAAS, PTRH2, RNF187, DDX3X, DIAPH2, GPAT4, SOCS3, JUND, UBN2, RAPGEF2, WDR82, MCU, MAGI3, SCAP, MAN2A1, MYL12B, CCDC141, BMP3, DAZAP1, ZNF146, CACYBP, SUPT5H, PPP1R35, DSTN, SLIRP, VMO1, HCFC1, EIF4G1, SLC25A48, FAM13B, MT-CYB, NAPA, TUBB6, RSL24D1, COBLL1, PIGT, COX6C, UBALD2, PCBD1, WDR43, CDCP1, RPS3, CXADR, WDR45B, NAB1, DXO, DDIT3, DNAJC24, RPS20, CDIPT, DDX50, ATP5PB, DRC11, TRIM29, EGR1, RAB27A, TRA2A, THSD4, CDC27, CD44, FAM91A1, DLAT, MINDY4, MARK3, DYNC2I2, CYBRD1, SRI, PRRC2C, TECPR2, FAAH2, SSNA1, ZNF92, GTF2H5, ATP5MC1, ERMAP, G2E3, SLC4A5, PMPCA, HK2, TMEM238, IMMT, CFL1, ZFR, SF3A3, CHCHD7, COA6, DAPK2, TOMM22, NCK2, CLSTN1, ARF5, BDH2, TP53BP2, AOX1, SYT8, EPC1, PARD3, MAZ, GTF2H3, MRPL43, PIK3IP1, NUCLEOLIN, FILIP1, PLP2, MGP, BIRC3, RPAP2, ZMYND19, ZMPSTE24, MAP4K5, KHDRBS1, BZW2, CARHSP1, KIDINS220, CD320, CTSD, TM4SF1, GNB2, DHX8, CTSC, RCOR3, MRTO4, TMEM33, CGRRF1, LBH, RNASE4, VPS36, SNAPC1, HADHB, PPCS, ADORA2B, MIPOL1, TMEM131L, ZNF426, NCKAP5L, EVA1C, UMPS, RIT1, MIPEP, FMO2, ATF6B, POLDIP3, STAT3, APOL6, OPA1, NDUFA12, BSCL2, ETFRF1, SINHCAF, CPNE3, DEPTOR, ZNF16, NLGN1, KCTD20, NFE2L2, GTF2E2, EYA3, CHERP, SCNN1A, S100A10, XPO7, ID1, CST6, NAXD, KCTD9, HDAC1, ACIN1, ZFP36L1, VPS28, IFI27, OTUD4, MDK, ITPRID2, SUMO3, SRP54, MAPK1IP1L, HSP90B1, PRDX6, PTEN, FBXW4, JUNB, MTHFR, WNT10A, JMJD8, UPP1, PRPS2, UFM1, ATF7IP, DGKA, LPCAT2, MAP2K4, AMDHD1, MAOA, WDR48, NT5C3B, SMURF1, GSTT1, ZBTB35, IRF9, C1QBP, IGF1R, BCAS2, MTX2, FABP5, TMEM53, BLTP1, PRPF6, BLTP3B, ZMAT2, YY1, ZNF770, BCL9L, ATG4D, FBXO7, PSMA1, VMA12, CECR2, EIF3J, RAB2A, ISYNA1, TDP1, RGL2, SH3BP1, YWHAZ, CSTB, RPS6KB1, SRSF11, RHOB, PRKAA1, SFN, PNKD, NHSL1, PSMD1, BPHL, CXCL3, HEATR6, GNAI3, MTMR9, TRAP1, SLC41A2, SHROOM2, PLEKHG1, RPL23, GBP3, LRATD2, TSC22D1, CNN2, MPP3, PRDX1, PTPN6, GRK5, DENND6B, DAPK3, COX6B1, DDX39B, RNF220, EIF2AK1, ARL5B, MYO5C, MDM4, CD46, CNOT3, RNPC3, AP2A2, PTER, RBM42, AKAP17A, SIRT5, MYH9, MAP9, CALM3, RNF126, ZNF420, TRABD, GTPBP4, DCAF5, IFI35, IFT88, GSAP, AP1S2, DPH2, RNF10, DDX27, KRTCAP2, PNPLA8, PLPP1, HEXIM1, CSRNP1, TMEM9, SLC51A, AGRN, TBC1D13, DDX60, DMAC1, ILK, MYO1B, EPHA2, VPS26B, CEP43, FBL, TEX30, RAMP3, AKR1B10, CMTM6, MACC1, SAR1A, VHL, TANC2, TCEAL9, FGF13, CNOT4, MED31, NSD1, DCAF15, PSMA4, IFI16, SLC39A11, HSPB1, RAPGEF5, AQP4, EHF, SERPINB5, DLD, AK3, CBX1, HIKESHI, IGF2, RELB, NECTIN2, VPS39, PREP, UAP1, GRAMD2A, OSBPL8, EIF2B2, GOLM2, DCAKD, MAP3K11, PHACTR1, CLEC2B, ATP2B1, ARL8A, TOX, SNN, EMP3, FOXO4, SNRPD1, DYNC1H1, MT-ATP6, HAGH, GPRIN3, ANGPTL4, MRPS31, STARD13, ZNF34, CLDN1, TOM1L2, GCC2, IRF6, UBE2S, AVPI1, SH3PXD2A, ZBTB5, MBNL3, MPHOSPH10, MRPL52, EHD2, CCDC149, FGD6, PIN1, FXR2, SLC39A10, TKT, NRDC, SNRPB, MARCKSL1, TNFAIP2, ABLIM1, ECHDC3, THOC2, TMEM70, CDC42SE1, RALGAPA2, SLC25A6, TXNIP, MUTYH, CNPY3, ATXN7, BAZ1A, MED29, CCDC47, CEBPD, MEST, THRA, UBE2L6, TMEM134, PEPD, SMARCD1, ARPC5L, FMC1-LUC7L2, CMPK1, NUDT9, MAGI1, AMHR2, ALAS1, FNBP1L, ANXA3, ARHGEF2, JAG2, SFTPA1, RPS27L, SUSD2, TMED1, STARD9, ARHGAP5, GAN, NEK1, TSPAN7, MYC, PLEKHG5, CTDSPL, DNAJB9, DCAF12, DOCK9, EIF5B, CHTOP, DUSP22, BLM, TBC1D25, CTDNEP1, SLC38A1, CCSER2, SNRPA1, MET, STOM, SDK1, DYNLRB2, TGFBR2, REEP5, C1R, BRMS1, LRRFIP2, L2HGDH, WDR1, VCL, KANSL1, CFH, AHNAK, DHCR24, MTHFD2, FUOM, CUL1, DST, RNF216, ATRX, KMT5B, YWHAG, CERS6, RABGAP1L, NISCH, RALA, ERGIC1, CFAP36, MAPK8IP2, ZNF581, CHORDC1, DCXR, RNASEH2C, HMOX2, IRAK2, ATP11A, ATP2A2, MFAP4, VIM, CDKN1C, FAM162A, CISH, VPS25, CYB5R3, GAS2L1, REL, PHF3, KCNJ2, DPYSL3, NCK1, VDAC2, HBEGF, PXMP4, SOD3, CCDC59, USO1, PRR3, POP7, TRIM22, PLTP, OTUD1, ARL1, TSPAN17, BTBD1, PTTG1IP, DUSP6, ALDH3A1, RAP1A, WBP1L, NELFE, SAT1, ZC3H12A, DBI, BCL3, YTHDF1, WDR45, MAT2B, ZFAND5, SIX2, RGCC, RPS4Y1, NUB1, DFFA, RRP36, RILPL1, MEX3C, NDUFAF4, CAMTA2, CHMP2B, GNG5, METTL3, NENF, VDAC1, ZKSCAN8, CACHD1, CCND1, CXCL14, EXOSC7, ALDH1A1, BAG3, DERL2, AARS1, PIP4K2C, LCN2, PRSS23, TTC17, RBM47, MRTFB, SIAE, EIF4B, UFSP2, ORC5, BCL2L1, CGN, FAM120A, CREB5, MRPL14, OVGP1, EIF3L, LPGAT1, RFX2, RUFY2, ACTN1, CARS2, SPIRE1, ZNF93, CTSV, USP48, RAB32, KCMF1, SYPL1, HOOK3, PTPRK, THAP2, GSR, LNX2, CD36, PRELID1, CASP4, AKR7A3, RRAD, SYTL3, LAMTOR1, APTX, DNAJA4, PER2, TNK1, UBA1, FAM171A1, STOML2, SFTPC, STUB1, THYN1, MARK4, RPS11, UBALD1, LNX1, GPANK1, NELFCD, PLAAT4, ID3, VIRMA, CDCA7L, FAM110B, NOP2, PARM1, NMRAL1, MALL, ZHX1, MRPS22, VPS50, GAPVD1, WWC2, C8orf82, MRPL13, FOS, FIBP, ETV5, PRKCQ, TPGS2, VASN, EPB41L4B, NEDD4L, CXCL1, PNRC2, MAN2B2, UNG, TLN1, F3, MME, BCAT2, MICOS13, PIGR, CTSL, BRMS1L, POLRMT, PTK2, KCTD11, FMO3, ATP5IF1, TMBIM1, CTSH, EXTL2, MAGT1, SLC13A2, TBC1D8B, SMG9, AKIP1, ATG12, TIPRL, ICE1, HOMER2, FOSL1, DUSP1, VPS13B, AVL9, CLIC2, TP53INP1, F11R, ABHD14B, CCDC93, CTNND1, PACS2, SF3B2, CTDSP2, NIPSNAP1, NR2F2, HAT1, RTN3, ZNF195, ETF1, SYTL1, FLOT1, FAT1, HSDL2, MORF4L1, SLC25A19, PMM1, XTBD1, AIMP1, PTK7, AKIRIN1, PLS3, APPL2, NAMPT, TRIM72, LGALSL, SYN2, CLDN7, MOB3B, CDK2AP2, LYRM1, INPP5K, PIP5K1A, ZNF75A, MT-ND3, SVIL, CEP162, CHCHD1, RHBDD3, JMJD1C, TMEM163, RBM43, CALD1, ICAM1, SMCO4, ITM2C, CDKN1A, CNOT1, CDK14, SCHIP1, RAB1A, AP2M1, PTX3, JAM2, SPRY1, OSTC, ATXN7L3B, BANP, PLA2G4B, GPATCH11, ACLY, SLC7A1, FAM89A

Column: ppat.1012456.s006.xlsx-Bronchial_vessel-Unnamed_0
Genes (1493): ZNRF2, TSHZ2, SNAPC3, BLOC1S5, ANKRD42, DNAJB6, GOLGA4, FAM107A, TXNDC12, KLF4, ITGA6, ATP6V1H, KLF9, DCTN4, MIF, UAP1, PTPN9, ATP5MJ, MT1E, STAU1, EXT1, ZSWIM4, ANXA7, H2AZ2, PPP2R5E, CCDC12, CAMSAP2, STK3, MT-CO3, RIPK1, JADE2, MAP3K8, HIF1A, DHX40, TMLHE, HEATR1, RALGAPA1, SLC25A25, BTG1, HERPUD1, PARVB, EIF3G, SREK1, HEXIM1, MARCHF5, FOSL2, NCK1, TMEM132C, SIRT2, LMCD1, KANSL1, DAZAP2, VCPIP1, WDR37, SSBP3, DAPK1, GABARAP, TCP1, PNRC2, ABCC8, ZNF366, PDE4D, ARPC3, CLASP2, TARS3, CEP170, APCDD1, CHM, IL1R1, SERBP1, PNISR, NR1H2, CLIC5, TNS1, PTPN12, NET1, ZFPM2, DPY30, SAV1, TOPORS, JAM2, IFI16, HELB, KAT2B, DAP3, CHSY1, MATR3, ATE1, SH3BP4, SYNDIG1, YY1, ESF1, NDRG4, UBR4, DUSP6, SFMBT2, GSE1, MCCC1, SPTAN1, CEMIP2, VCL, HIP1, CWC15, WIPI2, JUNB, MAP3K1, DEK, ATF3, STOM, DLL4, CCNYL1, GALNT11, SMARCA1, DNTTIP2, MTSS1, PGK1, TGM2, RAB5A, ZBTB16, MACF1, IL1RAP, RSU1, SWT1, NUDT9, EXTL2, MSN, ATRX, CRBN, CEBPD, KATNBL1, SOS1, RESF1, YJEFN3, CCDC92, SERPINB9, RSRP1, STARD13, DNAJA1, DLGAP4, HECW2, RTF1, EIF5, WTIP, MAP4K5, TAF1, RAPGEF2, CTNND1, LRRC40, AMOTL1, STK17A, ZCCHC10, PALMD, VAMP3, SLC41A1, RNF115, TPT1, KLF6, MYO1E, STX16, UBA52, ZNF207, ANKZF1, ERG, GADD45B, BTF3, LACTB, PGM5, SIPA1L2, SGSM1, GGNBP2, YTHDF3, VPS29, CNKSR3, TSC2, BIRC3, ZNF326, CTTNBP2NL, VAV3, NRP2, FBH1, YLPM1, CD40, B2M, CLU, RAB2B, RBM33, BTBD9, SAR1A, SNF8, SPTBN1, ARF6, NOSTRIN, AVEN, SCAF11, API5, FAM168A, ANO10, PLAA, CYB5R3, PCM1, BIRC6, DHX8, SNAP23, SNW1, AMMECR1L, TXNRD1, ACTR2, MAST4, RPS3, CLIC4, AUP1, FKBP5, UBA6, ARL13B, SDCBP, ITFG2, SENP5, ZDHHC17, PTPRA, CHCHD7, SCN9A, APOD, PHACTR1, TPM4, HERC3, MAPK3, CLK1, ZNF800, ACAD10, ZNF331, GRB10, TLE4, ALPK1, TINF2, DDX50, ZZEF1, LDLR, IL4R, FSTL1, DNA2, FAM13A, RPS29, CDC16, VAPB, MYO6, SORT1, VPS28, NDUFS1, RNASE4, CEBPG, CPEB4, PAIP2, RBMS1, CHORDC1, AOPEP, PRX, PER2, CTDSPL2, MRPL10, MICB, TAX1BP1, BRD7, ITPRID2, IRF1, CPEB3, CEP192, FMNL3, ZBED1, RAB24, SRPK2, RPL8, BCL6, PLSCR1, NTNG2, OPA3, PTPN11, SOCS3, SERINC1, TRPC4AP, LRRC49, CWF19L2, CCDC25, MLLT10, TPD52, HSPH1, PIK3CA, C2CD4B, TNRC18, MYDGF, DNAJC10, HSPB8, NDUFA9, TNK2, ADGRA2, LPGAT1, TMEM259, CD46, MAPRE1, SIPA1L3, RANBP17, RHBDD1, GBP3, NEK7, HNRNPU, TIFA, HIRA, NPR1, MTF2, UGCG, TXLNG, RASA1, PCGF5, AGTPBP1, DDIT4, OFD1, EDN1, ERBIN, RNGTT, FBXW11, EHBP1, C2CD5, ZEB1, RASSF2, BAIAP2, BTG2, GMFG, NFIB, ZYG11B, MDFIC, ANAPC10, AFF3, SF3B1, TALDO1, MORF4L2, ELAPOR2, CARD10, NUDT3, DCBLD1, GRB14, TNFRSF6B, NPR3, RPL32, NRROS, SERGEF, TMEM44, PER3, RNF149, SLC29A1, ME3, PPIB, MAPK14, SEPTIN11, H2AZ1, RAB5B, AGO4, HPRT1, HNRNPC, C2CD3, UBR2, LMBR1, ARNT2, SNTB1, TULP3, MEPCE, CHN1, COMT, ING3, DDX17, FTO, APOE, RNASE1, OAZ1, MAPKAPK2, JAK1, CSGALNACT1, ZCRB1, DPYSL2, TTC28, RNF19A, HYCC2, EEF2, NTRK2, RAB11FIP2, ERO1B, IFIT3, ERBB3, MFF, BNIP2, GALNT18, NUFIP2, HSPA4L, PCNP, BMS1, AAK1, PHC2, ITM2A, BRK1, CIITA, FYN, TRIM24, ARAP3, SP3, EGR1, RPS12, FOXO1, MTMR12, SH3BGRL, PABPC1, USPL1, MMP16, XPO1, MIDN, DGKE, GCH1, PRKAA1, SBNO1, SEC24B, FLT4, MAPK1IP1L, USP37, TIAL1, FHIP2A, USP31, UACA, ZC2HC1A, CDK8, CCDC50, RAI14, MCTP1, APOL4, KDM4B, HECTD4, DAPK3, ZFP37, CFL1, ADGRL2, TAF11, PCGF2, TSPAN2, BACH2, ARL6IP5, GLUL, MAPK1, FGR, ACTN4, CADM1, LTN1, CYCS, RBM23, PSMD13, HMBOX1, GAPDH, WDR72, ZNF267, CST3, KDM6B, NFXL1, PPP1R16B, COMMD10, PPIL4, IKBIP, KDM5A, AGAP1, DPP8, KIT, ZNF787, PCCA, ATP11A, ADA, ACE, TRIOBP, L3MBTL4, TM4SF1, DYM, TERF2IP, SCCPDH, RASIP1, OSBPL2, STIP1, PHKG2, STRN3, CHCHD2, MPHOSPH8, AFF4, SERTAD3, ANKS1A, EEA1, LMNA, ADGRL3, GMPS, CMSS1, ZNF148, HNRNPDL, MED4, STAT5B, WDPCP, BCLAF1, SNRK, DYNC1I1, EFCAB11, CDC42EP4, ABL2, HEATR6, PSMA3, ABCA1, AMZ2, JDP2, SRBD1, HERC4, SLC25A3, MARCKS, KPNA4, SIAH1, NAALADL2, DAAM1, ATF4, IMPA1, DDX5, MRPL42, ITIH5, CTTN, FLNB, ABHD6, LSM14A, UBE2D3, FAF2, MARCKSL1, PYGB, ATP8A1, SLC49A4, CLIP1, TBC1D9, NAA50, ITGB1, CLIC2, GABPB1, IARS1, ETF1, PHF1, DICER1, NUAK1, FAM53C, MEIS1, SH2B2, ZFP36L1, WTAP, KDM7A, GAS6, VGLL4, PTPN1, PLEKHF2, CDK17, CPSF3, LIFR, ACTG1, FAM171A1, ADRB2, ITGA2, CCRL2, IFIT2, TNFRSF10A, ADGRB3, NUBP1, ROBO4, RPLP1, INPP5A, MYO1D, MT-ND6, M6PR, ARHGAP25, TCEA1, MFAP4, HNRNPAB, XBP1, ATP6AP2, ROS1, IQCB1, YWHAB, HNRNPH1, INTS2, STC2, DNAJC17, PIK3R3, VPS52, BCAM, ATN1, NCOA2, RAPGEF1, GPR4, RAB3GAP2, DENND4A, VPS8, PDS5A, MCPH1, HSP90B1, FAXDC2, RAB1A, ACTR3, CEP162, RGS16, GLS, SON, LAMA4, ELF2, RPS28, SAMD9L, ACO1, BCAR3, RC3H2, MTHFD1L, RRBP1, PATL1, TRIB2, RPL7A, TSC22D2, TEKT1, ARRB1, NXPE3, PPP2R2D, FARS2, ZNF521, DYNC1LI2, BOD1L1, MTOR, EHD2, YWHAE, PHLDB2, GET1, ZNF654, HIF3A, MOV10, TMEM164, MICOS13, PRKCH, TLK2, CORO1C, MTUS1, CAPZA1, NCKAP5, MPP3, PSMB9, NOCT, ATP2A2, CD63, SDE2, SULF1, ZFYVE9, MGRN1, CCDC85B, PSMD14, LPIN2, PRKD3, ZNF248, SLFN5, TK2, ARID1B, DYNC1LI1, SKIL, SSBP2, REL, KIFBP, CASD1, SAMD12, RCSD1, AFAP1L1, SETD2, OSER1, CNN3, VEGFC, SCARB2, PCF11, GSDMD, RRP15, KCNMB4, PDE4B, PLA2G4C, NAMPT, FGFR1OP2, TMEM51, MTM1, EXPH5, TLL1, PITPNM2, GOLM2, GPCPD1, DUSP16, RGL1, PAK2, MED8, TESC, CLDND1, ZRANB1, HERC6, PDXDC1, TMA7, YWHAG, SNX14, CGGBP1, PPP4R3A, MYO10, TRAF3, HES1, BIRC2, CHD1, RIN2, SLC2A3, RAD21, HSPD1, BIN3, PDZD8, ZCCHC2, SCARB1, S100A6, PDE8A, ATP7A, PLPP1, USP12, CCNH, NID1, FHOD1, MINDY4, ZNF292, NFIX, ST6GAL1, RPL35A, SLC17A5, FOS, SERTAD1, EDIL3, RAB21, EPAS1, CTBP2, GALNT10, MIDEAS, MAP2K2, PPP2R2A, TMCC3, RBBP7, CORO1B, VPS39, TSPAN9, KIAA1328, RER1, HPGD, TUSC3, PMAIP1, OPHN1, WWP2, RPS9, PPP2R5B, KIAA1671, SLC10A7, MTMR14, PIP4K2A, SLC30A9, LPL, RIGI, CAPN7, SLTM, SF1, CRIM1, ARHGDIA, SMC1A, CD300LG, SLC30A7, TECPR1, CYLD, AP2A2, ETNK1, RPL3, BLTP1, FBXO28, LRRC8C, WDFY3, MGP, SDHAF4, FAM135A, SULT1C4, NOD1, SYNE2, FBXL7, SPARCL1, CIRSR, PIP4K2B, RPL36AL, SRRM2, CD9, NR4A1, KBTBD2, CDC14A, RAP1B, EXOSC10, NUCB1, PDE1C, NCKAP5L, TSHZ3, TRIM22, CCNG1, PTPN4, PLEKHG2, SDF2, SRRT, PTPRB, UIMC1, ZNFX1, CBFB, MT-CYB, NEDD9, RPL10, SERPING1, RALY, VPS4B, MARCHF6, CHSY3, SMARCC2, DIPK2A, ATXN7, BTBD3, THBD, TGFBR3, ERO1A, ADGRL4, SOD2, ASXL2, SHB, ATOSA, RPS6KC1, RAB14, TAF13, RELB, ATP2A3, UBAP1, TM9SF3, STK38, ADK, ZFYVE16, SRSF4, LCOR, CRYBG1, TSPAN5, ATAD1, CD151, AMBRA1, HSPA14, SH3RF3, SAMD4B, CAV1, RPS4X, KPNA3, ZNF503, FGD5, SAMD4A, ACACB, GPHRA, BMP2K, CX3CL1, NHSL2, MBNL1, UBE2R2, ISCA1, RRAS, INTS6, TGFBR1, HK1, NDRG1, RAB10, TAF7, FMC1-LUC7L2, EIF3J, BAZ1A, SPATS2, CSRNP1, SOAT1, LNX2, RPA3, USP15, DENND1A, BZW1, PPP2R5A, RPL19, NKAIN2, MT1X, TBC1D4, DIS3L2, ZNF689, GMDS, FOXP1, FRY, FOCAD, POT1, ZNF420, LDHA, GPRASP3, SHC1, PGRMC1, PICALM, NDUFAF2, SGCE, USP6NL, ZNF385A, BMP6, POGZ, NUB1, RPL35, IL6ST, NOL10, ARHGEF10, ATP10D, NUP50, OTUD5, ZNF121, WRNIP1, SAT1, GNAI3, MARCHF3, CAPZA2, ZNF395, HNRNPA2B1, EEF2K, PHF10, ZNF423, TNFRSF10B, IL7R, ADGRF3, PLCB1, KIF5B, MRTFA, SOS2, MRTFB, MACO1, PKIG, GOLPH3, ZBTB35, ARL5B, DYNLRB1, MED19, LDAH, FABP5, RELA, SNX4, TGFB1, MCL1, SNU13, PDE9A, ARHGAP29, RPL12, CDC37, PCDH15, ABCF3, CCT7, MSI2, LNPEP, TAOK1, THUMPD2, KIF2A, DDX60, FBXW8, PIP5K1B, ENTPD4, SNTG2, DCAF15, SCAPER, RBM27, GAK, NFKB2, MRRF, TSPAN14, RSRC1, PRRC2B, MVP, OSBPL11, PDSS2, DTNBP1, CPQ, IFRD1, CDC42SE2, TNRC6C, TCF4, HDGFL3, USP46, ST3GAL3, SLF1, ICAM1, LCMT1, PTPRN2, FOXN3, FOXO3, MDN1, PCYT1A, DEPP1, TSPAN18, TAF9, PDLIM1, KDM5D, SQSTM1, COMMD1, TEAD1, NDUFB4, TMED9, CRYL1, EVA1B, GBP7, ZC3HAV1, CYTH2, PPP3CB, DPY19L4, EXOC6, SERINC3, DNAJA2, CCDC66, GNB1, FSCN1, FAM114A1, METAP2, TCP11L2, MAT2A, TRIP12, ARMC8, CCNL1, WHAMM, MTERF1, KLF3, TRMT112, EEF1A1, PKNOX1, SEC11A, DIP2A, KDELR2, ATP1B3, KLF10, RGS5, RNF144B, SYPL1, CYTH3, HMGCS1, DISP1, CSPP1, MVB12A, CFD, ZDHHC6, CASP4, NLK, SUB1, SLCO2A1, ARRDC3, SRSF5, DROSHA, ZC3H10, IL13RA1, STXBP6, EFNB2, PPIA, AGGF1, WASF2, ARHGEF7, TNRC6B, NFKB1, ZFHX3, HNRNPF, ZNRF3, WSB1, ISM1, MARK3, ENTREP2, GLRX3, PPRC1, WDR83OS, BCL3, NOC3L, RRP12, XAF1, RNMT, CHKA, PRKCE, MFNG, NUP160, PRIM2, CMTM8, PTK2, VPS45, RPL24, VEZF1, SRSF7, RPS7, DNMT1, CCDC88C, TOP2B, ENY2, GLG1, STX12, TET2, ERI1, UBB, AUTS2, GNPTAB, IVNS1ABP, DOCK4, RPL27, MYO9B, PPP1R18, GRK5, PCDH12, FOXK2, JUND, OST4, LAMP2, CAMK2A, KAT6A, CTSL, EFNB1, ARAP2, EEF1G, CEP112, BRD10, NNMT, TAOK2, XRCC5, CNOT6, HACE1, ZHX3, SMAD5, MLF1, CEP57, ROBO2, PCBP1, ZNF335, PLSCR4, CHST15, SLC39A10, ANGEL1, CERS5, REV3L, SRSF2, DOCK9, ID2, FNBP1L, TOP1, TMX4, MVB12B, NAV1, TXNDC11, SH3RF1, ACSL3, MT2A, RPL38, ZNF384, CDC27, RB1, RAB11B, YBX3, AIDA, NSD3, TMEM87A, RACK1, SLC12A2, ATF7IP, MBD3, FKBP1A, ANXA3, AP2M1, IFNAR2, GIGYF2, CD81, ATL2, PDCD11, U2AF2, HSD17B4, ZFAND6, SOBP, MID1, FRRS1, HEMK2, CCM2L, MICU1, ZNF512, LRMDA, AKAP13, JADE3, RGCC, ACVR1, ADIPOR1, LMBRD1, DGKA, TAB3, SH3BP5, HDAC2, EIF4A1, NOTCH4, CTNNAL1, SEPTIN10, FAM177A1, CGAS, CCM2, CLPX, TMEM88, POLG2, ACER3, RUBCN, IMMP2L, MAPRE2, CSNK1G1, SLC9D1, HUWE1, ARHGAP17, SETBP1, ECD, CHD2, RBM28, FOXK1, ETV3, ENAH, TRMT11, GUK1, APPL1, PTTG1IP, ACYP2, NEK3, DDX3X, RELL1, DDIT3, NAA35, PHLPP1, AZIN1, TMTC2, UBR3, PDZK1IP1, FGD4, ENPP2, MAPK8, CSNK1D, IP6K1, TNFAIP3, USP24, MIB1, SPTLC2, RPL13, SASH1, MCMBP, ARMC10, CAPZB, CD164, TMX1, EIF3K, TRIM27, EIF4ENIF1, MT-ND5, RAB27A, ARFGEF1, MAFF, SKIC3, BEX1, GRB2, MYL12B, MTCH1, NDUFA1, RPS4Y2, CARHSP1, SLC12A4, EED, RPL18, WFDC1, LDB2, IRF9, SMAD4, GDAP2, RPS23, GGPS1, SH3D19, RABEP1, TSEN34, PWWP3A, NT5C2, EWSR1, CHD3, MAX, CNOT6L, KIZ, STX11, CCT6A, SMAD2, RAPH1, CSRP1, MPRIP, ADGRF5, TNKS, CD59, PRP4K, TMEM135, PPFIBP1, RIN3, UBE2S, UBE2E3, MGAT5, MALT1, KANK2, ABCG2, PRKACB, MCC, SKP1, RB1CC1, TUBA1A, COP1, COX17, UBL3, PAIP1, B4GALT5, ZDHHC14, ANKRD37, FNTB, CDKN1A, NPC2, LONRF1, SPRED2, ATP6V1A, RUNDC3B, ARL15, TANC2, DNM3, ILF3, NOP58, NUP98, SEMA3F, TPM3, CLSTN1, ZBTB38, LRBA, ITPKB, TNRC6A, CYTH1, AK2, NRXN3, LASP1, FNDC3A, SPRED1, CCDC6, FCHSD2, RABGEF1, CRY1, NPHP3, TMEM245, SSH2, DMTF1, CCT5, TTF1, CCNT2, PALD1, EHD4, FADS1, RAPGEF5, USP22, RGS3, COX19, SPIDR, USP40, GCN1, HM13, TNFAIP1, KHDC4, DNAJC21, DDX10, WWTR1, NOP53, SUCLA2, ABCC1, TRIB1, PRKD2, RHOB, VPS13A, ARID5A, SRSF6, ROCK2, UTRN, LUC7L, RBMS3, TIPARP, GNS, CFDP1, TNFRSF1B, RNF122, ELOVL5, ZNF700, PFDN5, ARF4, WLS, TANC1, ULK2, CEP83, PPP4C, STAG2, SPPL3, SLC25A30, RILPL1, KLHL18, BEND7, WRN, RAPGEF4, EZR, UBR1, RPS18, FKBP8, CD36, ANKRD13C, GNAQ, NFKBIA, KMT2E, ZFP36, UBE2E2, ABCF1, TOX4, FAM241A, CSRP2, TSG101, RASSF1, RTN4, FAT1, EIF2S1, STAT6, TRIP10, MAOA, MSANTD2, PSMB8, PPP1R15A, TGFB1I1, TCIRG1, NHLRC2, EIF3L, PM20D2, KHDRBS1, SSH1, GNA13, RARS1, PUM1, SEC61A1, MYO9A, DEDD, RNF10, GATAD2B, HERPUD2, PI4KA, ZNF592, RPS5, EGFR, SUSD6, PPME1, ITM2B, CACUL1, TRA2B, L2HGDH, AAMDC, OAS2, ARPC5L, TSPAN6, DDX39B, BAG3, SUPT5H, BLMH, CNOT2, ZNF528, NABP1, CYSLTR1, XRCC6, AKAP10, ATP5PF, ZMYND8, PPM1G, MXD1, DNAJC7, NIPA2, GPD2, WDSUB1, KCNH7, ACTB, SMARCC1, MAST2, TNIP2, SLC36A4, FBXL20, TGFBR2, DAP, WWOX, ZFX, PRKAG1, DCTN2, VIM, ZYX, TBCD, UBE2E1, ZNF609, RAMP2, SLC35D1, DNAJC11, FXR1, CELF1

Column: ppat.1012456.s006.xlsx-Capillary-Unnamed_0
Genes (238): NUCLEOLIN, EIF4G2, HIF3A, SRSF5, MGP, SOX17, PZP, ARL5B, JMJD6, PLAAT3, ICAM1, ZC3H10, RPS18, RPS24, RPS21, IFI6, JUNB, CLEC14A, MAP3K8, ZDHHC3, ETS1, FAXDC2, SPRY1, GCN1, RPL35A, MYO1E, ZFP36, DUSP1, GRB14, ADH1B, MT-ND4, UBE2D3, MT-ND4L, CDK2AP1, SERTAD3, AFF3, BCL3, KLF6, MAFF, ADA, BCLAF1, IFIT3, MT1E, TGFBR2, IDO1, KIFBP, TXNIP, IFIT1, ADGRB3, RPL39, SERPINH1, VCL, UBE2S, KBTBD2, TPT1, GADD45B, DEPP1, APOL2, FOSB, TIPARP, MIDEAS, CLEC3B, NTNG2, RNASE1, APOE, RRP12, SREK1, RSRP1, DYNC1LI2, DDIT4, DNAJB1, VEGFC, SLCO2A1, ZNFX1, NDRG4, RPS9, MMP16, KLF2, NAP1L1, TMEM88, YTHDC1, PM20D2, EEF1A1, NFKBIA, ADRB1, RPS8, RPL8, RPS12, KTN1, SLFN5, RPL6, PABPC1, ANO10, UBB, FADS1, CDKN1A, TBCB, FAM89A, C2CD4B, ESAM, ME3, DTL, SNTG2, ETV3, JUND, FAM107A, IFI30, EVA1B, BMP6, FRZB, IFI27, SERTAD1, RPL32, PRKX, EMCN, HYAL2, SPARCL1, RPL18, ACTR3, IFIT2, DCN, TNFRSF6B, PPP1R10, ALPK1, ACTG1, SRGN, MT1X, HSPB8, RGCC, CCNL1, ZDHHC14, PMAIP1, LIFR, RPS20, MT-CYB, B2M, CCSER1, RPS23, BST2, UBE2L6, RIGI, ZBTB16, LPL, PRSS23, DPYSL3, JUN, RPL3, EGR1, SLC30A7, WIPI1, FOSL2, GPRC5B, RPL5, DEK, MT-ND6, RPS28, SOCS3, MX1, ID2, EDN1, SKIL, PTPRK, SGK1, DDX3X, RPL22, CA4, FSCN1, PIK3R3, TMEM132C, MT-CO2, CEMIP2, TMEM100, PCF11, SLPI, NFKB1, MFAP4, MRTFB, IRF1, RPS6, TIFA, ERG, RPS5, STX12, HES1, PDE4B, RAB5A, CSGALNACT1, CD74, RELB, RPLP1, NEDD9, SLC41A1, TNFSF10, NHERF2, PTGDS, DLC1, PSME2, AKAP12, STAT1, ITGA6, RABGEF1, ST3GAL1, MT-ATP6, RPL10, RPS7, CSDE1, DUSP6, RPL24, RPL23A, PTPN12, PIM3, RPS4X, CD46, ARF4, SLC27A5, YBX3, CLU, TGM2, ANKRD37, PSMB9, HSP90AA1, RAP1B, BTG2, NXPE3, ST6GAL1, SPTBN1, MT2A, RASGRP3, ADRB2, SOX4, TNFRSF10A, MCTP1, TOX4, FKBP5, SSH1, PCDH17, H2AX, PICALM

Column: ppat.1012456.s006.xlsx-Capillary_aerocyte-Unnamed_0
Genes (213): JUND, ROBO4, NDRG4, SLC30A7, MT1X, LPL, IFIT1, TSPAN18, SERPINE1, ADAMTS1, ANKS1A, HYAL2, CCNL1, MT-ND4L, RPS23, CALR, ARF4, RPL32, L1CAM, JMJD6, MAP3K8, HMGCS1, SERTAD1, MAFF, RPS4X, NR4A1, SOCS3, RHOB, TNFRSF6B, MT-CYB, ADA, EIF4G2, PDIA3, CSGALNACT1, GPR146, SPTBN1, IRF1, FDFT1, CLEC14A, PPDPF, RPS5, ST3GAL1, NXPE3, CKS2, NTRK2, CDKN1C, EMP2, TBCB, CD69, MT1E, PSMB9, SLPI, MSMO1, IFI30, IDO1, SLC27A5, RPS18, CLU, FAM107A, GADD45G, ERG, SRSF5, CA4, PLA2G6, RPS9, ANKRD44, TXNIP, CSRNP1, TMEM132C, PSMB10, SOX17, ABCC8, JUN, CD9, TPT1, SPRY1, RAB5A, GSN, TCIM, RPL6, HIF3A, SKIL, TPK1, MT2A, PIM3, ENPP6, FGL2, PSMB8, ATF3, TIMP1, PABPC1, SOX4, HSPB8, CALCRL, KLF10, RPL39, AKAP12, BTBD3, BCL3, RPL3, ICAM1, PDE4B, CDKN1A, INSIG1, IER5L, ADRB1, SLC2A3, RPN2, BST2, JUNB, CEMIP2, ADRB2, MGP, NHERF2, RAPGEF4, RPL24, TNFSF10, GRB14, ZFP36, AFF3, PDK4, PLAAT4, ZBTB16, ITGA4, SLC12A2, ID2, APOL2, EMCN, DST, CD300LG, IFIT3, MARCKSL1, GADD45B, SERTAD3, GPX1, GBP3, CD74, CD36, NOSTRIN, YBX3, EFNB1, DNAJB1, FOSL2, MX1, HSPA5, TIFA, ITSN2, IDI1, SPOCK2, HES1, UBE2L6, IFI27, EGR1, FAM89A, AREG, CDK2AP1, MT-ND5, SPATS2L, TGFBR2, SCARB1, IGFBP7, C11orf96, CEBPD, ADGRB3, DEK, SULT1C4, ACTG1, SERPINH1, IFI6, TGM2, B2M, HMGCR, PSME1, SGK1, KLF6, KRIT1, TAPBPL, BTG2, LEPR, MYO1E, RAB20, GAB1, RGS5, TNFRSF10A, RPS20, SPARCL1, RPS12, ZC3H10, NEDD4L, MFAP4, PSME2, SDK1, ZC3H12A, STAT1, GCN1, CD14, LDLRAD4, DUSP6, S100A13, MBOAT2, DEPP1, SERPINB1, GPRC5B, PLAAT3, TPM4, CCN1, DPY19L4, FABP5, AHNAK, DYNLT3, MT-ND6, ISG20, FOSB
